Paper: PMC4626279
Source: Rummagene, which extracts columns of genes from supplementary tables. Genes are given as human symbols even where the study used another organism, and not in the table's order.

Column: NIHMS717414-supplement-8.xlsx-B_cells-Genes
Caption: regression performance in independent cell types in all but one case (Supplementary Fig. 39; **Supplementary Table 7**)
Genes (88): UGCG PTGER2 EREG NUCB2 IKZF3 PABPC1 CD34 FAM124B JAML IGLL1 NFKB2 CCR6 RUBCNL CD86 PROM1 ERCC5 MARCKS GNAI1 TFEB LRRC70 FLT3 IGLL5 C1QTNF4 BLK IL4R MS4A1 GNA15 PGD CD1D CXCL8 CTSW ZNRF1 RIPOR2 FAM53B NEDD9 NAP1L1 FCRLA ARRDC3 PAX5 GAPDH CSF3R RCN1 PRSS57 CXCR5 PNN TBC1D9 CDCA7 EMP1 STING1 CD180 ID1 RRAS2 ATF3 NFKBIZ COL19A1 CREG1 ADGRG1 ZNF652 BLNK SNX25 CD48 CYB561A3 ATP1B1 IL10RA RNASE6 VPREB3 TXNIP ISYNA1 SPINK2 CNR2 EGFL7 PDZD8 RAB29 CAMK2D LYST TAGAP STMN1 MALT1 RAB32 CD244 SPN ADD3 CLEC17A FGR LY86 TESPA1 ERG TYMS

Column: NIHMS717414-supplement-8.xlsx-Monocytes-Genes
Caption: regression performance in independent cell types in all but one case (Supplementary Fig. 39; **Supplementary Table 7**)
Genes (85): RPL22 MYCL ID3 PRELID1 ITGB2 CTSW KIAA0513 HOPX TESPA1 CD34 LAPTM4B LYZ ALOX5 NAP1L1 PRDX6 CD1D TYMP HTR1F CAVIN1 LXN OAS1 PLEKHO1 HVCN1 PABPC1 IFIT1 RYBP CD300C RNF130 RPS21 LY96 TREM1 SIRPB1 ADGRG1 TNIP1 HNRNPA3 NPR3 CYLD SULF2 ERMP1 HEMGN LILRB4 LILRA2 ABI3 SLC7A7 PRSS57 SRSF3 ZNF514 YPEL5 POMP SAMHD1 PAIP2 ADPGK PFDN5 MSRB3 BTG1 DNAJB6 SEC22B CKLF ISYNA1 GALNT1 DDIT3 MEGF9 CD69 FCER1G OSTM1 SNN FGR CREG1 RHOH HSP90AB1 GAA NUCB2 CTSL EMB EGFL7 CD48 HCK CD33 SMARCD3 NPL GFI1B NOP53 LGALS3 SPINK2 ITM2C

Column: NIHMS717414-supplement-8.xlsx-Monocytes-Reassigned_genes
Caption: regression performance in independent cell types in all but one case (Supplementary Fig. 39; **Supplementary Table 7**)
Genes (47): HMGA2 COASY RASGEF1C LBH PLXNA2 MXD3 SIRPG PDE4DIP FSTL3 TSC1 SEC63 ITGA1 ZMYND8 SLAMF7 PRMT5 INO80C MFSD2A CHD5 TOMM40L GNGT2 DLGAP5 CA14 RAB44 YEATS4 ESPL1 GPR55 CDK5RAP2 ZFAND4 MTCL2 E2F2 TERF1 SSBP4 GPX3 SLX9 TREML4 SIGLECL1 NCR3LG1 SLC29A1 CCDC40 N4BP2 SLC46A3 MTMR12 CD247 PHLDA1 NEUROD4 ANKRD46 CABLES2

Column: NIHMS717414-supplement-8.xlsx-T_cells-Genes
Caption: regression performance in independent cell types in all but one case (Supplementary Fig. 39; **Supplementary Table 7**)
Genes (73): IKZF3 TFEC ARID4B SERPINB6 HEMGN CDCA7 TNFRSF1B MYBL1 TRABD2A LDLRAP1 FOS LY9 CTNNA1 CTSW GIMAP7 PCED1B CSF3R CCDC88C GAPDH NAP1L1 CD28 CD247 KLF12 TNRC6B ATP8B4 TRMT10C ITM2C CHSY1 CD5 FAM124B GNA12 SELPLG ALDH1A1 GIMAP6 CD48 AIF1 THEMIS STMN1 TYMS ATP2A2 ITK IPCEF1 RAB29 NPR3 LBH ISG20 LXN LYZ ISYNA1 ARHGAP12 TRIM22 ERG TCF7 CD34 ATM CAVIN1 MRFAP1 LUC7L3 GFI1B PPM1M HECA YWHAE GUCY1A1 PRKCQ CCR7 PROM1 ZNF521 SPINK2 PIM1 ATP5MC2 NCK2 BIRC3 SYNE2

Column: NIHMS717414-supplement-8.xlsx-T_cells-Reassigned_genes
Caption: regression performance in independent cell types in all but one case (Supplementary Fig. 39; **Supplementary Table 7**)
Genes (40): FIBP SLC38A4 ZNF775 KCNJ15 POU2F1 ST7 DET1 RAPGEF4 CDKL3 RAB3IP ALK SLC45A2 TMEM217 ATF7 S100P SACK1F DNAH6 TRARG1 TRIM6-TRIM34 OPRM1 TLR9 PLXNA2 TNS4 CORO1C NQO2 ESR2 TSC1 VPS37C ENOSF1 CD38 CEP126 CTLA4 ANKRD40CL MAN1C1 PTPRK ATP6V0A1 TXLNB ZPBP2 GPR68 SSBP4

Column: NIHMS717414-supplement-8.xlsx-NK_cells-Genes
Caption: regression performance in independent cell types in all but one case (Supplementary Fig. 39; **Supplementary Table 7**)
Genes (84): CD34 HLA-C CD96 SPINK2 TLR10 HVCN1 PTGDR CX3CR1 PITPNC1 MYBL1 CNR2 MYC PTPRC GLRX LXN ISYNA1 CHSY1 THEMIS2 GPR68 NPR3 SYTL2 TFDP2 TBC1D9 XCL2 EMB CTSW PGD NAP1L1 PROM1 ITM2C PABPC1 RHOH SYNE2 PDLIM1 YWHAE WDR7 ATM CD3E SLC5A3 BANK1 ISG20 KLRB1 FGR LAPTM4B NUP153 CAVIN1 STMN1 NCAM1 AIF1 ARHGAP12 MRFAP1 MMRN1 GNG2 RUBCNL CKAP2 HTR1F TAF1D CDCA7 ALDH1A1 TGFBR1 CD79A SAMD3 ARID4B RPE PRDX6 CD48 NOP53 ID3 ARHGAP15 RAB8B MBNL1 TNFRSF1B HEMGN RAB29 ATP5MC3 RPS21 SH2D1B RRAS2 FAM124B PRDX1 RYBP USP28 RAB7A ATP5MC2

Column: NIHMS717414-supplement-8.xlsx-NK_cells-Reassigned_genes
Caption: regression performance in independent cell types in all but one case (Supplementary Fig. 39; **Supplementary Table 7**)
Genes (46): SLAMF1 NECTIN3 MLF1 TTC12 CABLES2 TNFRSF8 CCDC83 OSR2 RPS6KA5 APH1B CENPS-CORT PSORS1C2 LRCH1 CHRNA9 PELO AHDC1 PHLDA1 E2F2 SSBP4 EFEMP2 TRARG1 CEP295 TMEM53 STX12 PSMD12 CHMP2B TMEM200A ATP1B3 FRMD6 PLXNA2 NANS ZW10 DET1 NOS1AP SUCNR1 ATP1A3 LANCL1 SPON1 ATF7 KIF13A ELMOD2 SHROOM3 ANKRD46 MPZL3 GPR155 MAN2B2

Column: NIHMS717414-supplement-6.xlsx-Supp_Table-B_cells
Caption: predicted TF binding signals mapping to 25–34 distinct known TF motifs per cell type (**Supplementary Table 5**)
Genes (18): PLXNA2 HNF4A TRIM63 RFX4 TCF12 CTCF SPI1 CEBPA ZBTB12 YY1 NFE2L1 IL13RA1 ZNF263 CREB1 SP4 MYB ZEB1 MYC

Column: NIHMS717414-supplement-6.xlsx-Supp_Table-NK_cells
Caption: predicted TF binding signals mapping to 25–34 distinct known TF motifs per cell type (**Supplementary Table 5**)
Genes (20): TCF12 MED1 NKRF SPI1 CREB1 NFIC SRF MSX2 SIX4 PRDM1 NFASC INSM1 IL13RA1 HIC1 YY1 ZNF263 TRIM63 SP1 CTCF FEV

Column: NIHMS717414-supplement-6.xlsx-Supp_Table-T_cells
Caption: predicted TF binding signals mapping to 25–34 distinct known TF motifs per cell type (**Supplementary Table 5**)
Genes (16): TCF12 NKRF SPI1 NFIC CTCF CREB1 KLF4 MEIS3 NFE2L1 ZEB1 SOAT1 SP4 NF1 MED1 YY1 TRIM63
